Paper: PMC10562574
Source: Rummagene, which extracts columns of genes from supplementary tables. Genes are given as human symbols even where the study used another organism, and not in the table's order.

Column: Table_3.docx-0-Target
Caption: encoding antimicrobials and cell type markers. A pool of these 94 primer pairs ( **Table S3**)  Sequences of primer pairs used in Fluidigm gene expression assay  Click here for additional data file
Genes (90): IL10RA, TIGIT, TP63, TWIST1, IL22, CCL11, GP2, RARB, FOXJ1, IL17C, CXCL8, CDH2, PRF1, IL25, SFTPD, DCLK1, SNAI2, BIRC2, IL4, TLR3, CALCA, GNLY, TGFB3, SNAI1, IL10, GZMM, BPIFA1, GZMA, BPIFB1, IL1B, NLRP3, LCN2, MUC12, IL17A, GZMK, LEP, MUC5B, VEGFA, CASP1, SERPINB1, S100A4, TUBA1A, CDH1, TLR4, ATP5F1B, MMP13, B2M, TJP1, NOS2, TLR5, IFNG, RNASE7, IL6, IL37, BIRC3, IL33, TNF, WNT5B, MUC5AC, MMP1, MUC2, S100A8, TSLP, CCL18, CXCL10, OCLN, MMP10, RPL13A, MMP9, PTGES, CFTR, PTGS2, RIPK1, GZMB, CAMP, SCGB1A1, TGFB2, CXCL2, TLR2, TGFB1, SLPI, MMP3, IL18, DEFB1, MUC16, EGF, TIMP1, KRT5, VIM, RIPK2
